Source: Rummagene, which extracts columns of genes from supplementary tables. Genes are given as human symbols even where the study used another organism, and not in the table's order.

Genes (6): CBX2, CDCA2, CDCA3, CDCA4, CDCA7, CDCA8
Column: ijmsv18p0672.nxml--Gene_symbol
Caption: revealed the impact of single CpG to PAAD prognosis, which is displayed in Table **1**  The prognostic values of CpG sites in the CDCAs by MethSurvCDCA2CDCA3CDCA4CBX2CDCA7CDCA8

Paper: PMC7797531
